Paper: PMC7513893
Source: Rummagene, which extracts columns of genes from supplementary tables. Genes are given as human symbols even where the study used another organism, and not in the table's order.

Column: mmc2.xlsx-Supplemental_Table_7-Unnamed_2
Caption: Multimedia component 2
Genes (564): AARS1, ABCF2, ABHD10, ACAT1, ACAT2, ACIN1, ACOT2, ACTB, ACTL6A, ACTN1, ACTN4, ACTR1A, ACTR3, ADAR, ADH5, ADI1, ADSS2, AGK, AGPS, AHCY, AIFM1, AIMP2, AKR1B1, ALDH7A1, ALDH9A1, ALDOA, ANKFY1, ANP32A, ANP32B, ANXA5, AP2A1, APEX1, APIP, ASH2L, ATIC, ATOX1, ATP1A4, ATP5PD, ATP6V1A, BANF1, BLMH, BOP1, BPNT1, BSG, C8orf82, CACYBP, CAD, CAND1, CANX, CAP1, CAPZB, CARS1, CBR1, CBS, CBX3, CBX5, CCDC86, CCT2, CCT3, CCT4, CCT5, CCT7, CCT8, CDC123, CDC42, CFL1, CFL2, CHERP, CHMP5, CHORDC1, CIAPIN1, CKMT1A, CLTB, CLTC, CMSS1, CNBP, COA6, COMMD3-BMI1, COPA, COPB2, COPE, COX6B1, CPVL, CRKL, CSDE1, CSE1L, CSK, CSRP2, CTNND1, CTPS2, CTSD, DARS1, DCAF7, DCTN1, DCTN4, DCTPP1, DDB1, DDX1, DDX17, DDX3X, DDX42, DDX5, DDX6, DENND4C, DHPS, DHX15, DHX9, DIS3, DKC1, DLD, DNAJA1, DNAJB4, DNAJC7, DNPEP, DTYMK, DUT, DYNC1H1, DYNLL1, ECHS1, EEA1, EEF1D, EEF1G, EEF2, EFTUD2, EIF1AX, EIF1B, EIF3B, EIF3D, EIF3H, EIF3J, EIF3L, EIF4A2, EIF4E, EIF5A, EIF5B, EIF6, ELAC2, ELP1, ENAH, ENO2, ENO3, EPRS1, ERH, ESD, ETF1, ETFA, ETFB, EWSR1, EXOSC8, FABP5, FAHD1, FASN, FBL, FHL1, FKBP1A, FKBP2, FKBP4, FLNA, FLNB, FOXC1, FUBP3, FUS, FXR1, FXR2, GAMT, GAPDH, GART, GCSH, GDI1, GDI2, GGCT, GLO1, GLOD4, GLRX3, GLRX5, GLUD1, GMPS, GNB1, GNB2, GNL3, GNPNAT1, GNS, GOPC, GOT2, GPI, GPS1, GRB2, GRPEL1, GRSF1, GRWD1, GSS, GSTM3, GSTP1, GTF3C1, HADHB, HAT1, HCFC1, HEXB, HGS, HINT2, HMBS, HMGB1, HMGCS1, HNRNPA1, HNRNPA3, HNRNPD, HNRNPDL, HNRNPF, HNRNPH1, HNRNPH2, HNRNPK, HNRNPL, HNRNPM, HNRNPR, HNRNPU, HNRNPUL1, HNRNPUL2, HSD17B10, HSP90AA1, HSP90AB1, HSPA1A, HSPA4, HSPA4L, HSPA8, HSPA9, HSPD1, HSPH1, HYOU1, IARS1, IARS2, IDH2, IDH3A, IDH3G, IFT27, IGF2BP1, ILF3, IMPDH2, IPO5, IRS4, IVD, KDM3B, KHSRP, KLC1, KPNA2, KPNA6, LAMTOR5, LAP3, LDHA, LDHB, LMAN2, LMNB1, LMNB2, LRPPRC, LRRC40, LRRC59, MANF, MAP4, MAPK3, MAPRE1, MATR3, MBD3, MBNL1, MCM2, MCM3, MCM4, MCM5, MCM6, MCM7, MCTS1, MDH1, MDH2, MED8, MESD, METAP1, METAP2, MGST3, MIF, MMAB, MRPL38, MTAP, MTHFD1, MTREX, MYH10, MYL6B, NAP1L1, NARS1, NASP, NCBP1, NDUFA5, NDUFA8, NDUFB7, NDUFS6, NDUFV1, NIP7, NIPSNAP3A, NIT2, NME2, NNT, NONO, NOP2, NPC2, NPLOC4, NRDC, NSF, NSUN2, NTMT1, NUBP2, NUP155, NUP160, NUP58, NUP98, NUTF2, OAT, OLA1, PA2G4, PABPC4, PAFAH1B3, PAICS, PARK7, PARN, PARP1, PCBP1, PCBP2, PCK2, PCMT1, PCNA, PDCD6IP, PDHA1, PDIA3, PELP1, PEPD, PFAS, PFN2, PGAM1, PGD, PGK1, PGRMC2, PHF5A, PHF6, PHGDH, PIN1, PITPNB, PKM, PLBD2, PLPBP, PLS3, PML, POLA1, POLA2, POLR1G, POLR2I, POTEE, PPA1, PPIA, PPIE, PPIF, PPP1CA, PPP2CA, PPP2R1A, PPP5C, PPP6C, PPT1, PRDX1, PRDX2, PRDX3, PRDX4, PRDX5, PRIM2, PRKAR1A, PRKCSH, PRKDC, PRMT1, PRPF19, PRPS1, PSAP, PSAT1, PSMA1, PSMA5, PSMA6, PSMC1, PSMC5, PSMC6, PSMD12, PSMD14, PSMD2, PSMD4, PSMD6, PTGES3, PUM1, PYCR2, PYGO2, RAC1, RACK1, RAD21, RAE1, RAN, RANBP1, RANBP2, RANGAP1, RARS1, RBM39, RBM4, RBMS1, RCC1, RCC2, RDH11, RFC2, RFC4, RHOA, RHOC, RHOT2, RING1, RNASEH2A, RNH1, RNPEP, RPA1, RPA2, RPA3, RPE, RPL10, RPL10A, RPL12, RPL13A, RPL14, RPL18, RPL18A, RPL23, RPL24, RPL27A, RPL3, RPL30, RPL32, RPL36, RPL4, RPL5, RPL7A, RPLP0, RPS11, RPS12, RPS17, RPS2, RPS21, RPS27A, RPS29, RPS3A, RPS4X, RPS5, RPS6, RPS8, RPSA, RRM1, RRP1, RRP1B, RRP8, RRS1, RSL1D1, RTCB, RUVBL1, RUVBL2, SAFB, SAFB2, SAMHD1, SCARB2, SCYL1, SDHA, SEC13, SERPINB6, SF3A3, SF3B3, SFPQ, SGTA, SH3GL1, SHMT2, SHTN1, SLC25A1, SLC25A5, SLC25A6, SLC3A2, SMC1A, SNAPIN, SNRNP70, SNRPC, SNRPD2, SNU13, SNX6, SOD1, SPTAN1, SRI, SRP9, SRPK1, SRRM2, SRRT, SRSF1, SRSF4, SSRP1, ST13, STIP1, STRAP, SUCLG1, SUPT16H, SYNCRIP, SYPL1, TALDO1, TARS1, TBCB, TBCE, TCEA1, TCP1, THYN1, TIMM8A, TLE3, TLN1, TM9SF3, TMPO, TP53, TPI1, TPP2, TPT1, TPX2, TRA2B, TRIP6, TRMT61A, TST, TTC1, TUBA1B, TUBA1C, TUBB2A, TUBB4B, TXN, TXNDC17, TXNDC5, TXNRD1, UBA1, UBA2, UBA3, UBE2E1, UBE2E3, UBE2M, UBE2O, UBE2Z, UCHL1, UPF1, UQCRC1, UQCRC2, UROD, USP15, USP7, VBP1, VCL, VCP, VDAC1, VDAC2, VIM, WDR43, XRCC5, YARS1, YWHAE, YWHAZ, ZC3H14, ZC3H4, ZNF428, ZNRD2, ZRANB2, ZYX
